Paper: PMC9218654 (part 4 of 4)
Source: Rummagene, which extracts columns of genes from supplementary tables. Genes are given as human symbols even where the study used another organism, and not in the table's order.

Column: ADVS-9-2200818-s022.xlsx-PANC1_B2A-Highlighted_gene
Caption: cells (1291/1314 vs 767/696, p < 0.05) (Figure 2c and Figure S4b–d and Table **S10**)  Supplemental Table 10  Click here for additional data file
Genes (10): ATM, PHLDA1, SMAD3, CXCR4, QKI, PDE3A, TCF7L2, ETV6, DROSHA, RAD21

Column: ADVS-9-2200818-s006.xlsx-BxPC3-Unnamed_4
Caption: upregulated genes in BxPC3 and PANC1, respectively, including TP63, LAMA3, CD58, MET, etc. (Table **S16**)  Supplemental Table 16  Click here for additional data file
Genes (697): GBP5, RDH10, SKAP1, BAG3, CSNK1G1, ARID3B, FRRS1, HFM1, ADAM23, FRYL, TES, CD109, THBD, RPS16, ARHGAP26, SEC16B, SP100, NLRP1, HIPK3, ZNF112, PYGB, FSIP1, ANKRD10, VTI1A, ETHE1, VSNL1, IKZF3, OVOL2, FHOD3, TMEM167B, MYLK4, ARHGAP24, KMT2E, CHRNB4, PRICKLE1, KAT6A, ZNF133, ALCAM, DOCK5, NR4A2, ATF5, MYRF, F11R, NECTIN2, SALL4, RAI14, ZNF608, POLN, PHLPP1, UQCRFS1, DAAM1, H3C6, ELF1, SLC36A1, MAP3K9, ERCC1, PABIR2, CTBP2, CEP70, SLC9A1, PDLIM2, DMAC2, ANXA4, IL4I1, ORAI3, SLC22A3, CDC14B, PLAT, IFT74, CCDC91, SEMA4B, PRSS12, GJB2, GSTK1, JUN, SSPN, LHPP, PGAP1, ST6GALNAC1, CRYBG2, KLF3, ETV6, KIF16B, MEAK7, FGF13, SPINK5, HOATZ, PRAG1, RNF183, ITM2B, ARHGAP35, SCNN1A, FZD5, CCDC97, MX2, FGD4, MYO1B, ZNF789, CRAMP1, INKA2, PTHLH, BICDL1, AXL, ZSCAN25, H4C16, ANKHD1-EIF4EBP3, CD9, TPD52L1, TM9SF4, CEP126, ZNF282, PCM1, FST, ANKHD1, KIF24, SOWAHA, PKIB, DLL1, ZDHHC7, TMEM260, SLC9C1, IFFO2, SLX4IP, AUH, PRDM11, B3GNT8, PPP1R1C, EYS, TBC1D17, CISH, BICRA, UPP2, NUMA1, DGKA, PILRB, PLCXD2, FEZ1, SP140, EPHB3, RIN2, IST1, CLDN16, HDAC9, CLCA2, KCNK6, SOCS2, PTPRN2, RNF19A, SPRR2D, CYP4Z1, RB1CC1, PELI1, PADI1, RASAL2, RORA, DNAJB1, DDR1, SCIN, RWDD3, RNF152, SHPRH, SNX7, ING4, MPP7, SENP7, PPP1R37, C12orf71, IGSF10, ATXN1L, FOSB, MANBAL, SLC25A5, BTBD16, MARK4, ST3GAL1, ABCA10, ZNF292, SNAI2, HIVEP2, TNFRSF10D, GALNT4, CAPNS2, SNX32, NRP2, ABCA12, COL28A1, KEAP1, EEF1AKMT2, POU2F2, ARHGAP21, BBX, GBP4, SPATS2L, DTX3L, DNAI4, VPS36, MYO16, HMGA2, OAT, TMEM178A, HVCN1, CRYM, RNASEL, SOX2, PLXNB1, STK38L, ZNF805, ARHGAP18, ZNF449, WDR87, MXD1, MCMDC2, ARHGEF3, SH3PXD2A, ATP9A, SEC24B, ERAP2, ARHGAP42, CXCR5, KCNJ15, RMI2, SLCO1A2, ZNF235, JUP, SMLR1, LEAP2, ARHGAP32, SOS2, PRDM8, GADD45A, RNF217, RAB38, EPHA1, GPR87, MGAM, FAT1, NDST1, FILIP1L, PRSS22, MAST4, SLC16A2, EYA1, TJP1, VSTM2L, PTPRB, ZNF780A, PRSS3, ACVR1, FAM107A, SMG9, ZNF655, FMN1, ZNF75D, COL17A1, UVSSA, VRK3, PPFIBP1, IL33, PFKFB3, STYK1, LAMA3, POU2AF1, HSD17B3, SASS6, RGS17, PCLO, TRIM8, ZNF516, PHACTR2, SHF, ZNF277, TRIM25, NXN, ATOSA, ANKRD11, IRGC, FGD3, NTN4, SLC45A4, BMAL2, ZC3H12C, NEDD4, POU2AF3, PLCG2, RIC1, RASA2, CPOX, SIPA1L3, SH3TC2, SLC12A9, NDUFA5, RERG, INHBA, TOM1L2, MET, PTOV1, ATRX, RGS20, PPP1R13L, TTC22, TRIM69, NHSL1, NR6A1, AIPL1, KCND2, KLHL13, OSBPL3, ABTB3, AGBL2, NMU, SDR42E1, LILRB1, HPCAL4, SYT8, ZNF219, SAXO4, NAPB, EGFR, EIF3K, B3GNT6, CEBPD, ASB4, TGM1, SPATA1, BANK1, DNM1L, DENND2C, IRF1, MACROD2, SHOC1, MED12L, LRIG3, SLC1A5, MAF, RESF1, GBF1, BLCAP, FHAD1, EFHD2, RRAS, DBP, MXI1, ZNF337, THRB, KHNYN, PPP4R4, PPP2R3A, AGR2, SIRPB2, PRKCH, NRG1, PTPRK, OTUD4, KIF13B, TAF1, ZBTB5, HBEGF, RNF44, IL34, ABCB11, SCNN1B, MEF2A, STN1, FAM117A, ABCA13, DEDD2, LRRC8C, P2RY14, FAM3C, TSTD1, ALG10, VAV3, GEM, ANKRD46, FAM20A, PELI2, CHIC2, ALDH4A1, FHIP1A, CDIN1, CD58, NEUROD2, CBLN3, PKP2, IFIT3, ADAMTS17, SH3BGRL, ABCD2, SLITRK6, KRT5, SLC1A3, ABLIM1, TMEM225B, ZNF394, HS3ST1, PARP8, NOSIP, PAK4, RALGDS, CYSTM1, TAOK3, CIC, SLC44A3, BCL10, CLDND1, RPL28, PHKB, GRK5, NONO, ZNF223, CBLB, C1orf74, TSPAN5, CAMK4, IFIT2, PATJ, EFNB2, SPG11, JAG1, NPHP3, PLBD1, EGR2, FAM13A, PIK3C2G, BTC, SP110, HELZ, PTK6, MAPK10, SFN, DTX4, FBXL8, OXR1, TCF7L2, STAG3, CADPS2, PRRG2, TMEM238, C8orf58, GIPR, NR2F2, CELSR1, THSD1, ARHGAP12, PTBP3, ZNF846, EEPD1, RASEF, CACNA2D1, F3, GPC4, TRMT13, FAM53B, KLC3, ACADM, MECOM, SLK, FKBP1B, PLEKHA4, RDH13, PARP9, GSAP, ZFPM2, YARS2, CNTN1, BRPF3, ZNF850, TM4SF18, ALPL, CCL17, CLTRN, DPYD, KLF6, SMURF1, ADD3, PAX7, ZFP62, COL24A1, CLDN1, PPP4R1, FOXK1, DSP, SH3BGRL2, FRMD4A, SLC71A1, ESR1, HAS2, TNFSF10, MBP, ADGRV1, ADGRA1, IFT70A, CFDP1, MIPOL1, KLC1, ERRFI1, ACSS1, SERINC2, ADGRG7, SUSD6, PCDHB14, MCC, NPSR1, AKAP13, MYRFL, CDH8, PADI3, RRBP1, FOXP2, GPRC5C, ANK3, SEMA3C, MID2, FAT2, GCSAM, HMBOX1, DENND2D, MAP3K7CL, TREH, ZNF227, MAGI2, TRAF3IP3, FAM13B, PRDM10, ANKRD12, C3orf52, ERAP1, CAV2, ADH6, LMO4, USP31, RPL13A, MTUS1, LAMC2, HCAR1, MTMR1, TP63, INO80C, ARHGAP29, IPCEF1, AURKC, STIM2, PLXNA1, ARG2, ADM5, ABHD2, CDC14A, PACRG, DENND11, SPRR2E, KAT2B, PLCXD3, RGCC, ZNF395, TMEM178B, PTPRH, FLT3LG, ZFC3H1, SP140L, USP53, SAMD13, COBLL1, DNAAF9, DHRS9, SYPL1, SERPINB2, TRAK1, AKAP12, CDH3, ZFPM1, ALOX12, ZNF304, CLDN10, ARHGEF12, FHDC1, AHR, SLC24A3, TACC2, PPM1N, HSPBAP1, DGKH, ZPLD1, FOXA2, TJP3, AIM2, ALDH1A2, WASF2, MYO1D, CMIP, CFAP43, ANO9, PARM1, HCAR2, N4BP1, COXFA4L3, SERPINB10, SERPINB13, HERC6, LPXN, MIA2, PERP, RBBP8, EXOC1, ADH4, GATM, KIAA1671, CUL4B, EPS8, PIWIL4, MYO5C, CCDC146, SLC4A9, RHBDD2, TSC22D3, PTPRR, IRF6, IZUMO1, MAPK8IP3, PNKP, ATRN, LPAR6, PCMTD1, PHLDA1, PNCK, LRCH4, RPS11, LPAR3, GRB7, CDC42EP5, CHD9, LPCAT2, PRKCD, TRAPPC6A, CDH1, TRIB1, GLUL, LGR4, CTNND1, CROCC, ARID1B, MRTFB, NNAT, ARHGAP5, RPAP2, SLC38A9, C2CD4A, BMPR1B, SYNJ2, SOCS1, PRPF38B, DGKB, ACTBL2, MAGI3, THSD7A, SARS2, UGT1A6, NEBL, ALDH1L1, CATSPERB, RSBN1, FNIP1, TASOR2, SEMA5B, SESN3, ARHGAP30, SHKBP1, MICOS10, DACH1, CFAP20DC, WWOX, CAPN5, SPEN, NID2, VSIG1, ALDH1A3, GPR150, SELENOP, GZF1, RAB26, BACH1, AASS, SNCA, CDH26, ENC1, NFKB1, SAMD12, TSKS, CYRIB, IRS1, HSF4, MBNL3, L3MBTL3, STON2, SLC30A4, JAK2, CDK6, ERN1

Column: ADVS-9-2200818-s006.xlsx-PANC1-Unnamed_4
Caption: upregulated genes in BxPC3 and PANC1, respectively, including TP63, LAMA3, CD58, MET, etc. (Table **S16**)  Supplemental Table 16  Click here for additional data file
Genes (186): MOSPD1, SARS2, BCORL1, FBXO17, ADGRB1, DUSP15, JAG1, OTUB2, PCDHA4, SGIP1, ATP9B, QKI, TM4SF18, ALG10, MCMBP, RELL1, HFM1, AZIN1, EML4, IMPG1, TRPM8, POLR1E, ZNF587, ALG9, CASZ1, N4BP2, POTEF, TGFB1I1, ZNF525, EID2B, NCAM1, ARHGEF28, SNAI1, RHPN2, HAS3, ZNF607, OSCAR, ANKRD1, LPIN2, TFAP2E, FDXACB1, MYL12A, U2AF1L4, CTNNBIP1, SLC25A14, GPATCH1, JMJD1C, HSPB6, LIN37, PSENEN, RYR1, ZNF665, PPP6R3, SYNJ2, DLX3, IGF2, ECH1, CDK19, ZNF813, NPHP3, PYGB, FAM117A, ZNF568, FAM221A, SMURF1, FLRT2, PCDHA3, JUN, RGS20, ST6GALNAC6, MYBL1, TESK2, HDAC9, STK32C, CRLF1, DYRK1B, ADHFE1, NRIP3, C19orf47, MBP, FBXO27, ADAM33, ABLIM1, SHF, ARHGAP24, SAMD13, KCNMA1, SOCS2, ZNF565, FAT1, DDB2, ACTN4, ZNF407, COL26A1, IL17RD, EPB41L5, CSF1, TTLL7, RPS16, RNF38, CPEB4, SLC25A53, CCDC74B, SPMIP6, GATM, FGGY, MCMDC2, KIF24, KLHDC1, RTKN2, VSTM1, FMN1, EID2, DLAT, DST, FBXO10, VSIG1, TPX2, PAK4, SPATA31F3, HOXA1, HOXA2, PROSER3, C1orf216, H3C6, RASAL2, EXTL1, YARS2, EDARADD, CDK5R1, ADGRG6, CAV2, SUPT5H, TANC2, EPB41L4B, FIGN, ZNF670, PXDC1, SOX9, ZNF845, LRP5, SCUBE2, RHOU, DNAI3, FBL, PDGFB, MREG, FRMD5, LANCL2, VPS13B, PHLDA1, LSP1, LRFN1, CCDC74A, VXN, GMFG, PACRG, MYO3B, DSTN, CDC20B, PPFIBP1, SMC3, IFT27, LYST, PCDHB6, TTC7B, DNAI4, NCMAP, LRRC8C, HMGA2, CAPN12, WDR88, CEP89, PABIR2, SUGCT, P3H2, EPN3, ARHGAP5, ZNF365, ZNHIT6, ZNF608, LIG3, DLGAP1, RRAGB, GBF1, ATXN1

Column: ADVS-9-2200818-s010.xlsx-BxPC3_exonSV_232_specific_gene-Unnamed_4
Caption: Catalogue of Somatic Mutations in Cancer (COSMIC, see URLs)[ 30 , 31 ] (Tables **S5**)  Supplemental Table 5  Click here for additional data file
Genes (229): TIMM8B, CFAP68, SAMD1, TECTA, MAOA, TEK, AHCYL2, MEX3C, DIAPH2, PCDHB8, PTPRD, TNFSF8, GALP, HOATZ, LURAP1L, FDXACB1, PKD1L3, SLC24A2, CACNB2, VSIR, SORCS3, KNDC1, STN1, ANAPC16, ZNF737, WDR90, RRAS2, PTPRN2, WWOX, IFNA1, BNC2, MACROD2, SC5D, MROH8, PCLO, LAYN, RIPK4, CAAP1, CDKN2B, ALDH16A1, GRIK4, IFNA5, SUMO3, RBCK1, FREM1, PLAA, SLC25A24, SKA3, RRAGA, LILRA3, PLIN2, ACER2, TAF4, PIH1D2, C9orf72, ZDHHC21, PPP2R1B, DMRTA1, TTC39B, MICAL2, SLC9D1, NBPF9, TYRP1, CDKN2A, TK1, PLET1, FARS2, BIRC7, HSPA12A, NKAIN2, AASDHPPT, TMPRSS2, ZAN, ERBB4, DKK3, SLC4A10, SLN, MOB3B, RPS6, TUSC1, IFNK, IFNA13, PSIP1, MPDZ, KDM4C, CDH23, PDZK1IP1, OPRL1, NKAPD1, UNKL, GABRD, VAX1, ABCG1, ACOT7, ARHGEF9, SLC5A11, CHCHD3, PSD3, CWF19L2, PABPC3, MRPS14, PCDHB7, MUC5B, CCDC171, GALR2, MX1, IRAG2, CDH18, UMODL1, DLAT, PGGHG, KRTAP4-8, MLLT3, SBF2, DRC4, ASCC1, GHRH, SWAP70, TSPAN8, ACSF3, ALKBH8, LNP1, C10orf105, PAX8, SLC22A11, MRO, KLHL9, SH3PXD2A, SH3GL2, PDZD8, CRYAB, PPP1R7, OGFR, ADAMTSL1, KBTBD3, HAUS6, HSPB2, IFNA2, FBN3, AKR1C1, CNTLN, IFNA6, SH2D4A, MAP2K4, LINGO2, ACE, SLC12A8, DMAC1, ENO4, NBPF8, AHNAK2, PRDM15, GSDMC, IL18, KRTAP5-5, MUC12, PSAP, CHM, C2CD2, PDE1C, RPN2, MRC1, MAOB, TNC, TNFSF15, CATSPERB, PHGR1, TDG, MED16, BCO2, ELMOD1, LRRC19, SNAPC3, IFNB1, SH2B2, ARHGEF2, NFIB, GUCY1A2, NPIPA1, IFT74, BOK, TFDP1, CERS3, SIK2, ELAVL2, NPHP4, DENND4C, SPMIP5, TEX12, AVL9, SYNE2, ANO9, ZBTB21, ELAC1, QKI, ME2, TBCEL, FOCAD, IFNA8, DLG2, PNLIPRP3, FOXK2, PER3, EXOC4, LMF2, DIXDC1, EQTN, PTS, SLC35F2, FTCD, ROCK2, COL17A1, ALG9, AKR1C2, IFNE, SDHD, PNLIPRP2, TYRO3, SORL1, SLC18A2, PIEZO2, TMEM236, OVGP1, MTAP, SMAD4, USP47, PRKN, ABCA7, SLK

Column: ADVS-9-2200818-s010.xlsx-PANC1_exonSV_177_specific_gene-Unnamed_4
Caption: Catalogue of Somatic Mutations in Cancer (COSMIC, see URLs)[ 30 , 31 ] (Tables **S5**)  Supplemental Table 5  Click here for additional data file
Genes (175): RINL, TECPR1, RIPOR3, MEX3A, DLL3, MAP3K10, ERF, PRTFDC1, IFNL3, COPB1, SCUBE2, MTBP, PCDHB8, ZNF536, ABTB2, KRT10, ANKRD36C, BCAS4, DRC4, CLPS, PGAM5, LGALS13, CHM, BGLAP, FBL, MTAP, SARS2, SPTLC2, EID2B, COL6A1, IFNL1, GSK3A, SEC23A, TBC1D3F, SELENOV, FFAR3, TBC1D3H, SLC25A44, RPS16, PKD1, PCDHB3, RBCK1, ZNF780B, MRPS12, TACC2, FBXO27, SACK1F, PDSS2, TMTC2, SLC12A8, MEOX2, OTOF, PTPN1, USP47, TUBD1, DHX40, PCDHB7, PAF1, VIPR2, ZFP36, TTC9B, CCER2, LMNA, TSPAN8, SIRT2, GNAS, TPSAB1, SEMA4A, HEXD, MED29, RYR1, ACTN4, SMG5, TBC1D3G, WWOX, RGS6, FBXL6, FBN3, CATSPERB, PABPC3, DRD4, FCGBP, PNPLA3, NBPF9, PYGL, IFNL2, AKT2, VMP1, RECQL4, COL8A1, TSPAN4, PCDHB4, OR5P3, TIMM50, PARD6B, PTPRN2, CYP27C1, SH2B2, SLC5A11, DYRK1B, SUMO3, CCNP, KRTAP5-1, NCCRP1, ZNF780A, NPHP4, CBX3, ECH1, TK1, PAK4, TM4SF20, MOK, COL17A1, EID2, PMF1, PHAF1, GALR2, MICALL2, ACE, ULK1, NFKBIB, SAMD4B, SBSN, CLC, DDTL, PSMC4, GSK3B, SAMD1, KRT6C, SUPT5H, UNKL, GMFG, RRAS2, PCDHB6, LGALS4, PPFIBP1, PKD1L3, GSTT2B, PCDHB5, PEBP1, ANO9, CAPN12, IRAG2, ANO7, PPIAL4A, DICER1, GBP3, LNP1, LRFN1, TAF4, COL3A1, TAS2R43, CLPSL1, KRTAP4-8, SMARCA4, PLEKHG2, SLC22A31, ROCK2, FAM171A1, GFPT2, TTLL10, HNRNPL, CDKN2A, FBXO17, SLC22A11, PAQR6, DSCAM, DNER, DHRS4, SLC25A24, KRT6B, ZNF546, CCL3L1, CDKN2B, NBPF8

Column: ADVS-9-2200818-s016.xlsx-Sheet1-GeneName
Caption: normal tissues and 28 were significantly related to poor prognosis (Figure S9b and Table **S27**)  Supplemental Table 27  Click here for additional data file
Genes (40): PPP4R1, KATNAL2, DSC3, RNF152, DSG2, RIOK3, RAB31, PHLPP1, SERPINB7, GATA6, SERPINB2, SERPINB13, DHFR, RBBP8, TUBB6, GALNT1, SERPINB4, MYO5B, LAMA3, FHOD3, NEDD4L, SMAD4, FECH, SETBP1, INO80C, TIMM21, MEX3C, TXNL4A, MIB1, DSC2, VAPA, VPS4B, CCDC68, PTPRM, DSG3, ME2, SMAD7, ATP8B1, MBP, ZSCAN30

Column: ADVS-9-2200818-s015.xlsx-Expressional_change-GeneName
Caption: significantly higher than that in other regions of the genome (Figure 4d and Tables **S21**)  Supplemental Table 21  Click here for additional data file
Genes (45): TMPRSS3, ERCC8, SKA1, UROS, TLCD5, AKNA, ANAPC16, DNAJB12, USP47, HACD1, SH2D4A, TFF1, CDYL, TMEM268, ATP6V1G1, POU2AF3, POU2AF2, SLC37A1, FARS2, ARL5B, ABCG1, ELOVL7, NSUN6, INTS10, RSPH1, GALNT18, PTPN13, FANK1, COL27A1, CHCHD3, DHX32, MAOB, ZRANB1, BCCIP, DDIT4, MX1, CHORDC1, STAM, WDR1, MICAL2, UNC5B, RPP40, OAF, PARVA, MX2

Column: ADVS-9-2200818-s009.xlsx-fpkm-GeneName; ADVS-9-2200818-s009.xlsx-fpkm-gene
Caption: either flanking region of the deletion had been significantly upregulated (Figure S8a and Table **S23**)  Supplemental Table 23  Click here for additional data file
Genes (11): MLLT3, IFNB1, DMRTA1, CDKN2A, MTAP, IFNA1, KLHL9, IFNE, FOCAD, HACD4, CDKN2B

Column: ADVS-9-2200818-s009.xlsx-Raw_count_number-name; ADVS-9-2200818-s009.xlsx-Raw_count_number-Gene
Caption: either flanking region of the deletion had been significantly upregulated (Figure S8a and Table **S23**)  Supplemental Table 23  Click here for additional data file
Genes (21): IFNA6, IFNA5, ELAVL2, IFNA4, IFNA16, IFNE, IFNA8, DMRTA1, IFNA7, HACD4, IFNA17, KLHL9, IFNA2, IFNA14, IFNA10, IFNA13, IFNB1, IFNW1, MLLT3, FOCAD, IFNA1
